Paper: PMC3540863 (part 3 of 3)
Gene lists read by software from the paper's tables and supplementary files (Rummagene). Names were converted to human gene symbols, whatever the organism studied; row order is not kept.

Column: supp_M020941_jlr.M020941-4.xls-SPTLC123_siRNA_GSEA-Unnamed_3
Caption: Supplemental Data
Genes (380): A2M ABAT ACADSB ACER3 ACSM3 ACVR1C ADH5 ADM AGO2 AGT AHR AK3 ALG9 ANG ANGPTL3 APOC3 APOM ARCN1 ARHGAP32 ARL4D ASGR1 ASL ASNS ATF3 ATF5 ATF7IP ATP11B ATP5IF1 ATP8B1 ATXN1 ATXN7 BCL3 BHLHE40 BIRC2 BIRC5 BMPR2 BNIP3L BPTF BRD7 BTG2 C19orf33 C1D CA5A CALCOCO2 CALU CAVIN1 CBX2 CCN1 CCN2 CCNE1 CCT5 CD276 CD9 CDH1 CDK2 CDK8 CDS1 CDX2 CHFR CHST12 CIRBP CLU CPEB2 CPSF6 CREB3L2 CREG1 CRNKL1 CROT CSGALNACT1 CTBP2 CTSC CXCL16 CYP2R1 CYP39A1 CYP4F3 DBT DDIT3 DDX5 DDX52 DEK DIP2C DLAT DNAJB4 DNAJB6 DNMT3B DOCK9 DPM3 E2F3 E2F7 EDEM1 EDN1 EDNRB EHMT1 EID2 EIF4EBP1 EIF4EBP2 ELF3 ELL2 ELP4 ENC1 ENPP1 ENY2 EPAS1 ERCC5 ERO1A ERP44 ESS2 EXOSC6 EXT1 F12 F5 FGG FIGN FKBP14 FKBP4 FKBP7 FMO1 FOS FOSL2 FOXK1 FOXP1 FOXP4 FRS2 FUBP1 GABPA GABRA2 GART GATAD2A GCHFR GDAP1 GIT2 GJA1 GJB1 GNG10 GNG11 GRB10 GRWD1 GSN HAX1 HES1 HEY1 HMGCR HOXA3 HOXA7 HOXA9 HSD17B2 HSD17B8 HSPA4 HSPB1 HSPH1 HTT ID2 IHH IKZF5 IL18 IL1R1 IPO4 IRAG2 ISG20 ITGB3BP ITSN1 IVNS1ABP JAG1 JDP2 KAT2B KLF11 KLF12 KLF5 KPNA3 LANCL2 LCT LDLRAP1 LEPR LIFR LMNB2 LMO4 LOX LRP10 LRP3 LSM14A LSR MALT1 MAN1C1 MAN2A2 MAP3K7 MAPK8 MCL1 ME1 MED17 MED21 MGMT MIA3 MIB1 MIF4GD MRPL35 MRPL47 MRPS14 MRPS25 MTF1 MVP NANOS1 NAV2 NBN NCALD NCK2 NCOA3 NEK2 NFE2L3 NFIC NFKBIA NMI NOSTRIN NOTCH1 NR1H3 NR1H4 NR2F1 NR2F2 NUTF2 OAT ORMDL1 P4HA1 PA2G4 PAK1IP1 PARD3 PAWR PBX3 PCK1 PCSK5 PCSK9 PDCD4 PDGFA PDHX PDIA4 PDK1 PDK3 PGGT1B PHLDA1 PIAS4 PIGY PIK3R3 PITX2 PKIA PLPP3 PLRG1 PMAIP1 PNISR POLD4 POLR3C POLR3F POP1 PPARA PPP1CB PPP1R9B PPP3CB PRDM16 PRKAB2 PRPF40A PTEN PTPN1 PTPRJ RAB9A RAD17 RAD54L2 RASD1 RBBP4 RBFOX2 RBM8A RBPJ RCC2 RFX5 RNF43 RNF6 RNMT RP9 RPL23 RPS6KB1 RRS1 RTF1 SAMD4A SAP18 SAP30L SCAND1 SERINC1 SERPINA3 SERPINA4 SERPINA6 SERPINA7 SERPINB9 SERPINC1 SERPIND1 SERPINF1 SERPINF2 SERPINH1 SGPL1 SI SIK1 SKI SLC26A3 SLC27A2 SLC35D1 SMAD5 SMAD9 SMARCA4 SMARCD3 SNCA SOAT2 SOCS7 SOD2 SORBS1 SPRTN SPTLC1 SPTLC2 SPTLC3 SPX SRPRA SRSF10 SSR1 SSTR2 ST3GAL1 ST3GAL6 STC2 STK24 STK38 SUB1 SV2A SYNCRIP SYNE2 SYNGR1 TAF4 TBX2 TBX4 TCEA1 TCF3 TEAD2 TFF1 TFF3 TGFB1 TGFBR3 THAP1 THBS1 TMX1 TNFRSF10A TNFRSF11B TNFSF4 TNPO1 TNPO2 TNRC6A TNRC6B TRIM8 TTC3 TTF1 TXNIP UACA UBA2 UBE2I URI1 USP36 VAMP4 VAMP7 VAMP8 VAPA VDR VEZF1 VKORC1 WIPF1 WWP1 WWTR1 YAP1 YPEL2 YY1 ZBTB16 ZBTB7A ZFX ZG16 ZHX1 ZMAT3 ZNF106 ZNF189 ZNF532 ZNF71

Column: supp_M020941_jlr.M020941-4.xls-DEGS1_siRNA_GSEA-Unnamed_3
Caption: Supplemental Data
Genes (623): A1CF A2M ABCA5 ABCC5 ABHD5 ABL1 ACADSB ACAP2 ACSL5 ACSM2A ACSM3 ACSS2 AFDN AGA AGFG1 AGFG2 AGO4 AGPAT3 AHSG AIMP1 AKT1 ALB ANG ANGPTL3 ANKLE2 ANKRD13C ANPEP AP1S2 AP3S2 AP4S1 APH1B APOH ARAP2 ARF4 ARF5 ARFGAP3 ARHGAP12 ARHGAP32 ARHGEF28 ARID1A ARL3 ARL6IP5 ARL8B ARSD ARSL ASAH2B ASH2L ATF1 ATL2 ATP11B ATP2B2 ATP6V1B2 ATP6V1C1 ATXN3 ATXN7 B3GALNT1 B3GALT6 B3GNT5 BCL2L13 BCL3 BHLHE40 BIN1 BNIP1 BNIP2 C19orf33 C3orf52 CADM1 CALU CAMK2G CASK CAV2 CBLB CBR4 CBX2 CBX5 CCDC88A CCNE1 CCNE2 CCNH CCR6 CDK8 CDS1 CDX2 CERS6 CERT1 CES1 CHD4 CHD8 CHEK2 CHERP CHML CHMP4A CHST3 CIRBP CIT CITED2 CLN5 COG5 COG6 COLGALT2 CORO1A CPD CPEB2 CREB3L2 CREBZF CREG1 CREM CSTA CTBP1 CTBP2 CTSB CXCL16 CYB561A3 CYB5A CYFIP1 CYP39A1 CYP4F3 CYTH2 DAB2 DAD1 DBT DDI2 DDX52 DEGS1 DGAT2 DIMT1 DLAT DNAJB9 DNAJC10 DNAJC19 DNMT3A DNMT3B DOCK9 DR1 DRAM2 DST DTNA DUSP4 E2F1 E2F2 ECPAS EDEM1 EDN1 EDNRB EEA1 EGFR EIF1 EIF2AK3 EIF3B EIF4E EIF4EBP1 EIF4G3 EIF5A2 EIF5B ELF1 ELF3 ELL2 ELP4 EMC2 ENAH ENPP1 ENTPD4 ENTPD7 ENY2 EPB41L4B EPM2AIP1 ERBB3 ERCC5 ERG28 ERLEC1 ERLIN1 ERMP1 ERO1A ERP27 ERP44 ETF1 EVA1A EVL EXT1 F2RL1 FAM32A FAXDC2 FECH FGD3 FGD4 FGD6 FGFR1 FKBP14 FMO1 FMO5 FMR1 FNDC3B FOXA1 FOXK1 FOXP1 FOXP4 FUS FUT8 FZD5 GABARAPL2 GABRA2 GALC GALNT1 GALNT11 GALNT4 GASK1B GATA6 GATAD2A GCNT1 GCNT2 GCNT3 GGCX GIPC2 GIT2 GJA1 GJB1 GLMP GLUD1 GMCL1 GNAQ GNPTAB GOLT1B GOPC GOSR2 GOT1 GPNMB GPRC5B GRB10 GRK3 GRPEL2 GRTP1 GTF2H2 H1-0 HDAC7 HDAC9 HELLS HERPUD1 HES6 HEY1 HHEX HIC2 HIPK2 HNF1B HNRNPF HOXA7 HOXA9 HS3ST5 HSBP1 HSD17B2 HSD3B7 HSP90B1 HSPA13 HTT ID1 IFNGR1 IL6ST INPP5E INTS9 IPO11 IPO5 IRS2 ITGA2 ITGB1 ITPR1 ITSN1 JADE1 JUNB KDELR3 KDM6B KIFAP3 KLC1 KLF10 KLF11 KMT5A KPNA5 KRAS LAMB1 LAMP1 LAMP2 LAMTOR5 LAPTM4B LCLAT1 LDLRAP1 LEO1 LGMN LIMK1 LIN7A LMBRD1 LMNB2 LMO4 LMO7 LPAR3 LPIN1 LSR LSS MAFB MAGI2 MAN1C1 MAN2A1 MAN2A2 MAPKAP1 MBD3 MBD4 MBNL3 MBTPS1 MCFD2 MCL1 ME1 MED6 MET MGAT2 MGAT4A MGMT MGST1 MGST2 MIB1 MKI67 MKNK2 MMGT1 MNT MOB4 MPHOSPH9 MRPL47 MRPL57 MSRB3 MVB12B MYO6 MYOF NAA16 NAAA NANOS1 NAPG NBN NCK1 NCK2 NCOR2 NCS1 NECAP1 NECAP2 NEDD9 NFYA NIPSNAP2 NKAP NOL3 NOTCH1 NR1H3 NR1H4 NR2F2 NR3C1 NUCB2 NUP155 NUP58 NUP62CL OGA OGG1 OGT ONECUT2 OSBPL3 OSR1 OSTC P4HA1 PACS2 PAPOLA PARD3 PBX1 PCYT1A PDCD6 PDGFA PDIA4 PDK1 PDLIM2 PDP1 PDPK1 PDZD8 PDZK1 PERP PEX12 PEX13 PEX2 PEX3 PHLDA1 PIAS2 PIAS4 PIGH PIGK PIGN PIGX PIK3R3 PIP4K2B PKN1 PLA2G4A PLCE1 PLCXD2 PLEKHA3 PLEKHG1 PLEKHO1 PLOD2 PLPP1 PLXNA1 PMAIP1 PNISR PNO1 PNPLA6 PNPLA8 POLH POLR3G PON1 POT1 PPP1R9A PPP3CB PPT1 PRDM16 PRICKLE1 PRKAB2 PRKCI PRKD2 PRKD3 PRPF40A PTGFRN PTPN21 PXK QKI RAB11FIP4 RAB18 RAB1A RAB27B RAB37 RAB3IP RAB7A RABGAP1L RAD17 RASD1 RBPJ RCC2 RCL1 RCOR3 RDH10 RECK RER1 RERE RGS12 RHBDF1 RHOBTB3 RICTOR RNF103 RNF144A RNMT RP9 RRAS2 RRS1 RXRA SAR1B SBF1 SCD SCOC SCRIB SEC23IP SEC24A SEC24D SEC62 SEH1L SELENOT SENP5 SERP1 SETDB1 SFT2D1 SGPP1 SH3RF1 SHANK2 SHC1 SHMT2 SI SIN3B SIPA1L3 SKAP2 SLC12A2 SLC17A1 SLC19A1 SLC1A4 SLC22A3 SLC23A2 SLC27A2 SLC29A2 SLC30A5 SLC33A1 SLC35A2 SLC35D1 SLC36A1 SLC39A14 SLC40A1 SLC6A4 SMAD1 SMAD3 SMAP1 SMARCA4 SMARCD3 SNCA SNTB1 SNX10 SNX2 SNX24 SNX27 SOAT1 SOCS7 SOD2 SPCS1 SPCS3 SPP1 SPRED1 SPTBN2 SPX SQLE SRA1 SRP72 SRPK2 SRPRB SSR1 SSR3 ST3GAL6 STMN3 STX12 STX5 STX6 STX7 STXBP4 STXBP5 SVIP TADA3 TAF11 TAOK2 TBC1D20 TBC1D8B TBL1XR1 TBPL1 TBX2 TBX3 TCF3 TCF4 TDG TEX10 TFRC TGFB1 TGFB2 TGFBR3 TGIF1 THRB TIA1 TIAM2 TIMM17A TLN2 TM4SF4 TMED10 TMED3 TMED7 TMEM132A TMEM38B TMEM50A TMEM50B TMEM9 TMF1 TMX1 TNFSF4 TNPO2 TNRC6A TNRC6B TOM1L1 TOMM20 TPD52 TPM1 TPR TRAM1 TRAPPC6B TRIB3 TRIM23 TRIOBP TTF2 UBE2I UBE2J1 UBXN4 UEVLD UGCG UGGT2 UGT2B4 ULK1 UNC50 USH1C USP36 UTP15 VAMP3 VAMP5 VAPA VAV3 VDAC3 VEGFA VKORC1 VLDLR VPS4B VTA1 WAC WDR4 WEE1 WWTR1 YAF2 YBX3 YEATS4 YIPF4 YIPF5 YIPF6 ZBTB16 ZBTB20 ZBTB7A ZDHHC3 ZDHHC8 ZFHX3 ZFX ZHX1 ZMAT3 ZNF22 ZNF496 ZNF532 ZNF71 ZNRF1 ZNRF2

Column: supp_M020941_jlr.M020941-4.xls-SPTLC123_Overlap_DEGS1-Unnamed_3
Caption: Supplemental Data
Genes (58): ABHD5 ACSM3 AKR1D1 ANG ANGPTL3 ASNS BCL3 BHLHE40 CBX2 CCN2 CDX2 CTBP2 CTH CYP39A1 DNMT3B EDN1 EIF4EBP1 ENPP1 FAXDC2 FOXK1 FOXP1 FOXP4 GATAD2A HEY1 HOXA3 HOXA7 HTT IHH JAG1 KLF11 KLF5 LOX NOTCH1 NR1H4 NR2F2 PDCD4 PDGFA PECR PHGDH PIAS4 PRDM16 PRKAB2 PSPH RAD17 RASD1 RBPJ SLC35D1 SMARCA4 TBX2 TGFB1 TGFBR3 TNFSF4 TNRC6A UBE2I WWTR1 ZBTB16 ZBTB7A ZHX1
